Paper: PMC11302770
Source: Rummagene, which extracts columns of genes from supplementary tables. Genes are given as human symbols even where the study used another organism, and not in the table's order.

Column: LC-024-D4LC00287C.nxml--Gene
Genes (11): AQP4, ARNT, DAG1, DMD, DTNA, KCNIP4, MLC1, SLC1A2, SLC4A4, SNTA1, STMN1
